Paper: PMC10669154
Gene lists read by software from the paper's tables and supplementary files (Rummagene). Names were converted to human gene symbols, whatever the organism studied; row order is not kept.

Column: biomedicines-11-02883.nxml--Gene
Caption: to serve not only as disease markers but also as indicators of disease progression (**Table 1**)  circRNAs in Multiple Sclerosis: circRNAs exhibiting differential expression in patients with Multiple SclerosisGSDMBPGAP3ANXA2STAT3AK2IKZF3CBX5HECW2ASIC1aINPP4BNOS1NOPCHAP1DSE
Genes (8): AK2, ANXA2, GSDMB, HECW2, INPP4B, NOS1, PGAP3, STAT3
